Source: Rummagene, which extracts columns of genes from supplementary tables. Genes are given as human symbols even where the study used another organism, and not in the table's order.

Genes (9): LPA LIPA LDLR APOA5 LCAT PCSK9 SORT1 CETP ABCA1
Column: v1.xml-Table_1-Gene_symbol

Genes (42): TNIK EDC4 ANKS1A DTNB FNDC1 PPP1R3B MRPS6 LAMC2 PLEKHO2 PDGFD MIA3 MTAP CXCL12 ZC3HC1 HSP90B1 SMARCA4 MRAS HJV RNF130 ALDH2 KLHL29 ZFHX3 ABO ADAMTS7 CSMD1 PLPP3 SLC30A1 PHACTR1 ZPR1 IGSF5 GCOM1 DNM2 JCAD HHIPL1 OPRM1 SH2B3 TCF7L2 SLC12A9 WDR12 TCF21 STK32B DOCK6
Column: v1.xml-Table_2-Gene_symbol

Paper: PMC3389254
